Paper: PMC11150407 (part 17 of 37)
Gene lists read by software from the paper's tables and supplementary files (Rummagene). Names were converted to human gene symbols, whatever the organism studied; row order is not kept.

Column: 41467_2024_48953_MOESM6_ESM.xlsx-Table_S3-4-Unnamed_134
Genes (65): ARPC2, ASAP1, CANX, CCNE2, CDK6, CLDN25, CNGB1, CREB5, CRTC2, CTNNB1, DDX5, FADD, FBXO4, FCAR, FGF17, FGF18, GLI1, GNGT1, GRM6, H2AC15, HNRNPA1, HRAS, IFNA13, IFNGR1, IL27, ISG15, ITGA2, JAK3, MAPK3, MAPK8, MAPKAPK3, MC5R, MT-ND1, MYLK4, NDUFA11, NDUFA12, NDUFA5, NDUFB6, NFYB, NOS1, NOS3, NQO1, PCGF2, PHKG1, PLCB1, PLCB2, PLCB4, PPP2R1B, PPP2R2C, PPP3CB, PTGS2, RAC1, RAF1, RARA, RELA, RPL35A, RPS6KB1, STAT1, STAT3, TEAD4, TELO2, TRPC1, VDAC2, XPOT, ZNF331

Column: 41467_2024_48953_MOESM6_ESM.xlsx-Table_S3-4-Unnamed_135
Genes (60): ATF6B, ATP2B4, CCL2, CCNE1, CLDN24, CNGB1, COX5B, COXFA4, CSF3R, CTTN, DNAH9, DOT1L, EEA1, EFNA1, EIF3J, FGF17, FGF19, GHRH, GNAI3, GRM5, H2AZ2, IFNA14, IKBKG, IL11RA, IL24, KIF5C, KRAS, LAMB2, LAMTOR4, LGR4, MAPK1, MAPK3, MT-ND4, NDUFA13, NFKB1, OR7E24, P4HB, PDGFRB, PIK3CB, PIK3CD, PLCB3, PPP3CB, PPP3CC, PTGER4, PTGS2, PTPN7, PXN, RELA, RIPK2, RNASEL, RPL23A, SMARCC1, STAT2, SYK, TCF7L2, TUBA1B, UBE2NL, VDAC1, VDAC3, WNT4

Column: 41467_2024_48953_MOESM6_ESM.xlsx-Table_S3-4-Unnamed_136
Genes (64): ACTG1, AIFM1, ATP2B3, ATP5PB, BID, CAMK2D, CASP8, CDKN1A, CHUK, CLDN9, COX4I2, CXCL8, CXCR2, DCC, DDIT3, DEFA1B, EFNA1, EFNA4, ELOB, EPO, F2RL1, FGFR1, GLI3, GNAI1, GNAI3, GPS2, GRIA2, GRM1, H3C15, HLA-DPA1, HRAS, IFNA4, IFNGR2, KIF5B, MAP2K2, MAPK1, MET, MT-ND3, NDUFA10, NFKB2, NFYC, NUP35, OR5W2, PARVB, PDGFRA, PIK3CA, PLCB1, PPP2R2B, PRR5, PTGS2, PTPN5, RAC2, ROCK1, RRAS2, SCN5A, SLC25A6, SMARCC2, STAT4, TCF7L1, THBS4, UBA52, VDAC2, VDAC3, ZNF571

Column: 41467_2024_48953_MOESM6_ESM.xlsx-Table_S3-4-Unnamed_137
Genes (64): APC2, ATP2B2, CAB39, CAMK2D, CASP1, CCNA2, CD40, CHRM1, CREB5, EFNA4, EIF3H, ELOC, F2RL2, FGF10, FGF16, FLT4, GNAI2, GRIA3, GRM8, H2BC1, HNRNPUL1, HRAS, IFNGR2, IKBKB, IKBKE, IL25, INVS, ITGAV, ITGB8, JAK3, KCNJ3, KRAS, LAMB1, LDLR, MAP2K3, MAPK3, MAPK9, MTOR, NDUFA11, NDUFA3, NDUFB5, NOS2, OR51Q1, PDE5A, PIK3CG, PLAU, PPP2CB, PPP2R2A, PPP3CC, RAB13, RAF1, RASA2, ROCK2, RRAS, SEC61A2, SLC25A5, STAT3, STUB1, TCF7L2, TNF, TNNI3, UBE2I, UNC5B, ZNF570

Column: 41467_2024_48953_MOESM6_ESM.xlsx-Table_S3-4-Unnamed_138
Genes (57): ATF6B, ATP2B1, AVP, BCL2A1, CACNG1, CACNG7, CASP9, CDK4, CDKN1B, CHRM2, CLDN23, CTNNB1, CXCR1, CXCR6, DNAH6, EFNA3, EIF3I, EPOR, ERO1B, FASLG, FGF16, FGFR4, FH, GNAI3, GRIA1, GRM5, H3C14, HCK, HEY2, HLA-DPB1, IFIH1, IFNA16, IFNA6, IKBKG, ITGAV, JAK1, LFNG, LIN52, MAPK1, MT-ND6, MYD88, NDUFA2, NEDD4, OR6Y1, PALS1, PARVA, PRKAG2, PTEN, RELA, RELB, RIPK1, SMAD3, TCF7L1, TGFB2, TUBA1C, UNC5C, VDAC1

Column: 41467_2024_48953_MOESM6_ESM.xlsx-Table_S3-4-Unnamed_139
Genes (60): APC2, ATP5F1A, BAK1, CACNA1C, CACNG8, CAMK2A, CAMK2D, CAMP, CASP3, CCNA1, CDC25A, CDKN1A, CDKN1B, CLDN8, CSF1, CSF3, CXCR5, EFNA3, FGF2, FGFR3, GHRL, GNB1, GRM7, H2BW1, H4C16, HEY1, HLA-DMB, IFNA5, IGF2R, IKBKB, IL2RA, JAK2, LIN54, MAP2K1, MAPK1, MAPK7, MAPK8, MT-ND5, NDUFA1, NDUFB4, NRAS, NRCAM, OR5B12, P2RX7, PABPC1L, PIK3CB, PIK3CD, PLA2R1, PLCB2, PPP2CB, PRKAG3, PTEN, RPLP0, SEC23B, TIAM1, TMPRSS2, TNF, UNC5A, VDAC1, WNT7A

Column: 41467_2024_48953_MOESM6_ESM.xlsx-Table_S3-4-Unnamed_140
Genes (54): ADAM10, ATP5F1B, ATP6V0D2, CACNA1D, CACNG2, CAMK2B, CCND3, CDC42, CDKN1A, CDKN2A, CNR1, COX17, CTNNB1, CXCR2, DNAH7, EGFR, EIF3F, ELOB, F2RL3, FADD, FGFR2, FOSB, GNA12, GNAQ, GNB3, HCLS1, HEY2, HLA-DMB, HRAS, IFNA17, IFNA5, IGF1R, IKBKB, IL1RAP, IL2RB, INS, IRF3, ITGB7, MAPK3, MAVS, MLLT1, OR5AP2, PIK3CA, PIK3CD, PLCB4, SEC23A, SLC25A6, SMAD2, SRC, STAT1, TNXB, TUBA1B, UNC5D, WNT7B

Column: 41467_2024_48953_MOESM6_ESM.xlsx-Table_S3-4-Unnamed_141
Genes (55): ACIN1, CACNA1F, CACNG1, CACNG3, CCR8, CDC25B, CDC42, CDK2, CDKN2B, CLDN22, COX6B1, CRTC2, CTNNB1, CXCR1, ELOC, ERO1A, FCGR1A, FGF19, FGR, FLCN, GNA13, GNB2, HEY1, HEY2, IFNA6, IFNA8, IKBKG, IL17D, LLGL1, MLLT3, MT-ATP8, NDUFB3, NEO1, NPB, NRAS, OR5B17, P2RX6, PARVG, PBRM1, PIK3CD, PRICKLE3, PRKAG1, SEM1, SLC17A6, SLC25A5, SNCAIP, STAT2, TNF, TRAF2, VCL, VTA1, VTN, WTIP, ZFP36, ZSCAN32

Column: 41467_2024_48953_MOESM6_ESM.xlsx-Table_S3-4-Unnamed_142
Genes (57): ARPC5, ATP5F1C, BMI1, CAMK2A, CAMK2G, CCND1, CCND2, CCR5, CD58, CDC25C, CDK1, CHUK, CLDN20, COX16, COX6B2, CRH, CSF1, CTNNA2, CXCR4, EGFR, EP300, FGF19, FGFR1, GSTO2, HCAR3, HEY1, IFNA5, IFNA6, IFNA7, IKBKB, INS, ITGA9, ITGB2, JAK3, LLGL2, MAPK1, MAPK3, MET, MRC1, MTOR, NDUFB2, NFKB1, OR6C70, P2RX5, PLCB3, PLCB4, PPP1R12A, PRICKLE4, PRKCSH, PTH, PXN, RPLP2, SPTAN1, TACC3, TRAF5, YWHAZ, ZNF208

Column: 41467_2024_48953_MOESM6_ESM.xlsx-Table_S3-4-Unnamed_143
Genes (55): ACTG1, AFF1, ARHGEF12, ATF6B, BCL2, BCL2L1, BID, CACNG4, CCR4, CEBPB, COX5B, CRK, CXCR3, CXXC4, EFNA5, EIF3G, ERBIN, FGF10, FOXP1, GSTO1, HCAR1, HLA-DPA1, HRAS, HSP90AB1, IFNA2, IFNB1, IKBKG, IL22, IRF9, KRAS, MAPK3, MYD88, NRF1, NXT1, OR14I1, P2RX4, PDCD6IP, PLCB1, PPP1R12B, PPP2CA, PPP2R1B, PTGER1, PTK2B, PTTG2, RAD50, RPL10L, RPTOR, SEC61A1, SLC17A7, TIGIT, TJP3, TRAF6, UQCRB, UQCRHL, WDR5

Column: 41467_2024_48953_MOESM6_ESM.xlsx-Table_S3-4-Unnamed_144
Genes (54): APPL1, CACNG2, CACNG5, CAMK2B, CAMK2D, CCND1, CCNE2, CCR3, CDKN1A, CLDN25, COX19, CRB3, CYP24A1, DERL2, EIF3D, FGF1, FGFR1, FUT8, GNAS, HCAR2, HGS, HLA-DMA, HRAS, HSP90AB1, IFNA5, IFNA8, IFNB1, IKBKB, IRF7, ITGA2B, ITGA5, ITGA8, KRAS, MAPK1, MRC2, MYLK2, NDUFB1, NRP1, OR6C76, P2RX3, P2RX7, PDIA3, PLCB4, POLK, PPP2R2D, PRICKLE1, PTGER2, RELB, RPS6KA6, SLC17A8, TAB2, TRAF5, WNT7A, ZNF569

Column: 41467_2024_48953_MOESM6_ESM.xlsx-Table_S3-4-Unnamed_145
Genes (55): ADAM17, AIM2, ARHGEF11, BID, CACNG3, CACNG6, CAV3, CCL19, CCNE1, CLDN24, CTNNA1, DERL3, FAF1, FGF2, FGFR4, GNB1, GNB5, GRP, GTF2A1, HLA-DPA1, HRAS, ICOSLG, IFNA1, IFNA5, IKBKG, IL20, ITGA7, ITGB1, ITPR1, KCNA4, KRAS, MAP3K14, MAPK1, MAPK9, MT-ATP6, MYLK3, NPPA, NRAS, NUP42, NXT2, OR6C75, P2RX2, PLCB2, PPP2R2C, PRICKLE2, PTTG1, RNF103-CHMP3, ROBO3, RPLP1, RPS6KA1, STAT1, TNC, UTY, WNT7B, ZNF205

Column: 41467_2024_48953_MOESM6_ESM.xlsx-Table_S3-4-Unnamed_146
Genes (52): ARID1A, ARPC3, BAK1, CACNA1S, CAMK2D, CASP8, CCL18, COX18, DERL1, EIF3E, FGF10, FGF3, FGFR3, FOXO3, FYN, GABRE, GNAI1, GNB3, H2BC9, IFNA1, IFNA13, IFNA4, IFNA8, IFNGR1, IKBKE, ITGA6, JAK1, LLGL1, MAPK1, MAPK3, MAPK7, MAPK8, MMP2, MSX1, NDUFAB1, NOS1, OR13G1, P2RX1, PAK2, PLCB3, PLCB4, PTGER3, RNASEL, RPS6KA3, SRC, SRF, TAB1, TFE3, VDAC3, YWHAG, ZNF689, ZNRF3

Column: 41467_2024_48953_MOESM6_ESM.xlsx-Table_S3-4-Unnamed_147
Genes (52): ACTG1, ARID1B, ARPC4, ATP2A3, BAK1, CAMK2G, CASP9, CAV2, CCL17, COXFA4L2, CYTH2, EGFR, EIF3B, FGF4, FGFR2, GNAI2, GNB4, GRIA4, GTF2A2, HERPUD1, HRAS, IFNA14, IFNA7, IFNA8, IFNAR1, IFNB1, IL21, JAK1, JAK2, KCNJ3, KDM6A, LLGL2, MAPK9, MSX2, NLRP12, OR6C74, PAK1, PIK3CD, PLCB1, PPP1R12C, PRKAG2, PTAFR, PYGB, RAC1, RPL10A, RPS6KA2, SEMA3A, SYK, TRAF6, VDAC2, VDAC3, ZNF568

Column: 41467_2024_48953_MOESM6_ESM.xlsx-Table_S3-4-Unnamed_148
Genes (53): ABCC4, ARNT2, ARPC2, ATP2A2, ATP5MC3, ATP5PO, BID, CACNG4, CCL15, CCL16, CSF1R, CYTH1, DDX3X, EFNA5, EPHB6, FGF5, GABRD, GNAI3, GNB2, H2BC3, HLA-DOB, HRAS, IFIH1, IFNA10, IFNA2, IFNA4, IFNA7, IKBKG, ITGAV, ITGB2, KRAS, LMAN1, MAP2K2, MAPK1, MAPK3, MAPK8, MSN, MTOR, NTF3, NUP37, OR7A5, PDCD4, PDGFRB, PRKAG3, PTGER4, RAB5A, RPS4X, SOS2, STAT2, TPM3, UQCRFS1, VDAC2, XIAP

Column: 41467_2024_48953_MOESM6_ESM.xlsx-Table_S3-4-Unnamed_149
Genes (50): ATP2A1, BAK1, CAMK2A, CASP3, CAV1, CCL14, CDKN2C, CHRND, CHUK, COX7A1, CRB2, CTNNA3, CYP17A1, DDB2, DOCK1, DOCK4, EP300, FGF6, FGFR4, GNAQ, HLA-DMA, HLA-DOA, HSP90B1, IFNA1, IFNA16, IFNA2, IFNAR2, IKBKB, ITGB1, KCNJ2, MAPK1, MLXIP, NTF4, OR56A1, PLCB2, POM121L2, PPP1R12A, RAF1, RPL18A, SEC61A2, SLC29A1, TGFB1, TRAF6, TXNIP, VDAC1, WAS, WNT5A, YWHAE, ZBTB17, ZNF688

Column: 41467_2024_48953_MOESM6_ESM.xlsx-Table_S3-4-Unnamed_150
Genes (47): ACTG1, BCAR1, BCL2L1, CAMK2B, CDK5R1, CHMP2B, COX4I1, COX7A2, CRB1, CSNK1A1L, CTF1, EIF3C, FDPS, FGF21, FGF7, FURIN, GDF11, GLRA1, GNA11, H3C13, HRAS, HTR1F, INS, ITGA2, KCNJ3, LMAN2, LSP1, MAP2K1, MAPK9, MDM2, NRAS, OR10A3, PLCB2, RAB5B, ROCK1, RSPO3, SCARB1, SLC25A6, SRC, STAT3, SUGT1, TAF15, WASL, WNT5B, YWHAB, ZBTB16, ZNF567

Column: 41467_2024_48953_MOESM6_ESM.xlsx-Table_S3-4-Unnamed_151
Genes (48): ASH2L, ATP5MC1, BDNF, BID, CACNG5, CCL13, CDKN1A, CHMP3, COMP, CTNNB1, DNAI1, EIF4A3, FGF1, FGF8, FGFR3, FLNA, FOS, GLRA2, GNAI1, GNB5, IFNA1, IFNA17, IFNA4, IKBKG, IL4R, MAP2K6, MAPK8, MAPK9, MITF, OLR1, OR10A2, PLCB3, PPP2R2B, PTCRA, PTPN11, PYGL, RAC3, RICTOR, RPS6KB2, SEMA3D, SLC25A5, SLC25A6, SMAD3, SOS1, TNXB, TRADD, TSC2, VDAC3

Column: 41467_2024_48953_MOESM6_ESM.xlsx-Table_S3-4-Unnamed_152
Genes (48): AFP, BID, CACNG6, CAMK1G, CCL11, CHMP2A, CHRNE, DEPTOR, DNAI2, EIF4A2, EP300, EYA1, FGF2, FGF20, FGF9, FGFR2, GAPDH, GNB4, H2BC5, HTR1D, IFNA1, IFNA21, IFNA4, MAP2K4, MAPK3, MAPK8, MBL2, MMP9, MSH2, MTOR, OR10A5, PIK3CD, PYGM, RAD1, RPS6KB1, RSPO4, RXRA, SEMA3E, SHC3, SLC8A1, TGFB3, TRAF2, TSC1, UBR4, UQCRH, VDAC2, YBX3, ZNF566

Column: 41467_2024_48953_MOESM6_ESM.xlsx-Table_S3-4-Unnamed_153
Genes (48): AGT, ATP5MC2, CDKN1A, CEBPG, CHMP7, CSF1R, CX3CR1, FLNB, GANAB, GLRA3, GNAI2, GSK3B, HCK, HDAC5, HTR1E, IKBKE, IL24, ITGA1, KCNJ4, MAP2K7, MAPK1, MAPK3, MAPK9, MET, NFKB1, NTRK1, NXT1, OR56A5, PIK3R3, PLCB1, PLG, PPP2R2A, PPP2R2B, PRLR, RASGRP3, RPL7A, RSPO1, SEMA3B, SLC25A5, SMAD2, TAB2, TBP, TICAM1, TNC, TNN, VDAC1, WNT16, ZNF324

Column: 41467_2024_48953_MOESM6_ESM.xlsx-Table_S3-4-Unnamed_154
Genes (45): APAF1, BCL2L11, CAMK2A, CAMK2G, CHD4, CLEC2B, CREB3, CXCR6, EGFR, FGF1, FLNC, H2BC17, HLA-DMA, HTR1B, IFNA4, ITGA10, JAK1, KRAS, LIN37, MAP2K2, MAPK8, MEF2C, NDUFA9, NPPA, NUP107, OR10A4, OS9, PIK3CB, PLCB2, PLCB3, PPP1R12A, PPP2R2A, PRKAG1, PTK2B, RAB5A, RAC1, RASGRP2, RBX1, RYR3, SHC4, SLC8A2, TAB1, TGFB2, UCN3, XPO1

Column: 41467_2024_48953_MOESM6_ESM.xlsx-Table_S3-4-Unnamed_155
Genes (45): ARAP3, CAMK2B, COX5A, CREB1, CXCL12, CXCR5, EIF2AK2, EIF4A1, FASLG, FGF3, FGFR4, FHL1, GDF15, GLI2, GZMB, HDAC6, IFIH1, IFNA10, IFNB1, IKBKE, KRAS, MAP3K7, MFNG, MYLK4, NDUFA8, NPPB, NPW, NRAS, OR56A4, PIK3CA, PIK3R2, PLCB1, PLCB3, PPP1R12B, RELN, SCARB1, SEC61A1, SEMA3C, SHC1, SMAD4, SMARCD1, SMPD1, SOST, TRAF3IP2, TUBA1A

Column: 41467_2024_48953_MOESM6_ESM.xlsx-Table_S3-4-Unnamed_156
Genes (43): AIFM1, CAMK2B, CASP8, CCND3, CD70, CLDN23, COX15, FGF2, GNAI3, H2BC15, IFNA6, IGF1R, IKBKB, IRAK4, ITGA11, JAK1, KLF3, LIMK1, MAP2K1, MAP3K8, MAPK1, MSH3, MYLK2, NDUFA12, NDUFA7, NXT2, PIK3CD, PLCB1, PPP1R12C, PPP2CB, PTEN, PXN, RAB5B, RAC2, RASGRF1, SMARCD2, SSTR1, TCIRG1, TNN, TRAF5, UBQLN2, UCN2, WAS

Column: 41467_2024_48953_MOESM6_ESM.xlsx-Table_S3-4-Unnamed_157
Genes (42): AMPH, BCL2L11, BECN1, CCND2, COX14, CUL5, DDB2, EP300, ETS1, FAS, FGF4, GNB1, HDAC3, HRAS, HSPD1, IFNA6, IFNB1, ITGA5, MAN1C1, MAP3K5, MAPK9, MSH6, NDUFA13, NDUFA6, NFKB1, NPY, NUP188, OAS1, OR10A7, OSM, PIK3CD, PPP2CB, PPP2R1B, RSPO2, RYR2, SCIN, SHC2, SLC8A3, SMARCD3, SOS2, SSTR2, ZIK1

Column: 41467_2024_48953_MOESM6_ESM.xlsx-Table_S3-4-Unnamed_158
Genes (42): CAMK2G, CCND1, CCND2, CDKN1A, CHMP5, CHRNG, CLDN22, CTNNA2, CUL1, CYC1, DDX20, FGF23, FGF5, H3C15, HDAC4, HLA-DMB, HTR1A, IFNA5, IFNB1, IL6ST, ILK, ITGA4, ITGAM, JAK3, LIFR, MAPK3, NDUFA10, NDUFA5, NFKB2, OR56A3, PIK3CG, RAF1, RASGRP3, RHEB, RYR3, SEMA3F, SOS1, TAPBP, UBQLN1, WASL, YWHAQ, ZNF565

Column: 41467_2024_48953_MOESM6_ESM.xlsx-Table_S3-4-Unnamed_159
Genes (43): ARRB2, BAK1, BECN2, CAMK2D, CAMK2G, CASP3, CCND1, COX11, COXFA4, CREB3, CSF3R, CTNNA1, CTNNB1, DDC, EDAR, EEA1, EIF4B, FASLG, FGF22, FGF6, FGFR3, GNB3, HRAS, IFNA8, IKBKG, JAK2, LAMC1, MAPK1, MAPK8, MAPK9, MC4R, MSN, NDUFA11, NFKBIB, OR10A6, PER2, PLN, RASGRP2, RELA, SEMA3G, SSTR5, TNR, XPO1

Column: 41467_2024_48953_MOESM6_ESM.xlsx-Table_S3-4-Unnamed_160
Genes (39): AFDN, ATP2A3, BID, CCNA2, CCNB3, CHRNA10, COX10, CTNNA3, EDNRA, EP300, EPO, FGF3, FGF7, FGFR2, GDF10, GNAI1, GNB2, GSTP1, H3C14, HDAC1, HRAS, ITGA3, JAK3, LAMC3, MALT1, MAP3K6, MYLK3, NDUFA3, NFKBIA, NTF3, OR6C65, RBPJL, RNASEL, SRC, SUMO2, TUBA1C, UFD1, YWHAH, ZNF564

Column: 41467_2024_48953_MOESM6_ESM.xlsx-Table_S3-4-Unnamed_161
Genes (38): ATP2A2, CCL5, CCNB2, COA5, CXCL10, DLG1, EDNRB, EPB41L4B, ETS2, FBXO6, FGF8, GNAI2, GNAQ, H2BC12, IFNA7, IFNA8, IKBKE, IL2RB, IL6, JAK1, LIMK2, MAP2K4, MAPK9, MDM2, NDUFA2, NFKBIA, NTF4, OR13F1, PIK3R3, PTEN, ROCK1, RYR1, TBP, TNR, TNXB, TSPO, XPO5, ZNF443

Column: 41467_2024_48953_MOESM6_ESM.xlsx-Table_S3-4-Unnamed_162
Genes (39): ACOX3, ATP2A1, CCNB1, CDK6, CHMP6, COA4, CREB1, CXCL11, FGF21, FGF9, GABRE, GNA11, GNAI3, GNB5, HDAC2, HLA-DMB, IFNA2, IFNA7, IGF1R, ITGA2, ITGA2B, ITPR2, JAK1, JAK2, LAMC2, MAP2K5, MAPK3, MAPK8, NDUFA1, PIK3CD, PPARG, PTGER1, RND1, ROCK2, SUMO1, TPM1, UGGT2, YWHAZ, ZNF684

Column: 41467_2024_48953_MOESM6_ESM.xlsx-Table_S3-4-Unnamed_163
Genes (37): BAIAP2, CCNA1, CDC42, COA3, COX5B, CXCL12, DDIT3, FGF20, FGF4, GABRD, GNA12, GNAS, H2BC11, HSP90AB1, HSPB2, IFNA2, ITGA2B, JAK2, MAP2K2, MAP2K6, MAPK3, MAPK8, OAS2, OR2W3, PIK3CB, PIK3CG, PIK3R2, PTGER3, ROBO1, SOD1, SUMO4, TNC, TRIM25, TSG101, TUBA1B, UGGT1, ZNF200

Column: 41467_2024_48953_MOESM6_ESM.xlsx-Table_S3-4-Unnamed_164
Genes (36): ANGPT4, BCL2L1, CDKN1A, CHRNB3, CLDN20, COA1, CXCL13, EGFR, ERBB2, FCGR1A, FGF5, GNA13, GNAI3, GNB4, H2BC14, HLA-DPA1, HSD17B10, IFNA1, IFNA21, IKBKB, ITPR3, MAP2K3, MET, OR8B8, PIK3CA, PIK3CB, PKM, POLK, PTAFR, SOD2, SPP1, SUMO3, UBE3A, UBQLN4, WASHC5, ZNF563

Column: 41467_2024_48953_MOESM6_ESM.xlsx-Table_S3-4-Unnamed_165
Genes (37): ACOX1, ANGPT2, ATP5F1A, CAMK2A, CHRNB2, CREB5, CXCR2, FAS, FGF23, H2BC1, H2BC13, H3C13, HSP90B1, IFNA1, IFNA4, IFNB1, ITGAE, MAP2K1, MAP2K7, MAPK1, MAPK3, MRC1, OR2W1, PAIP1, PIK3CA, PIK3R3, PPP2R1B, RASGRP4, RFNG, ROBO2, SH3KBP1, SMARCE1, TCF3, UBQLN3, UQCRHL, VWF, ZNF442

Column: 41467_2024_48953_MOESM6_ESM.xlsx-Table_S3-4-Unnamed_166
Genes (36): ADORA2A, ANGPT1, ATP5F1B, BAK1, CAMK2B, CCL2, CCL8, CLDN25, CNGA2, CXCR4, EP300, FGF22, FGF6, FOXO1, GABRQ, HDAC9, HGF, IFNA10, IFNA4, IGF1R, IKBKB, IL6ST, LIMK1, LTBR, MAP3K14, MAPK1, NDUFC2, OAS3, PAK4, PDPK1, PIK3R2, PIKFYVE, REST, SSX2B, TNF, ZNF562

Column: 41467_2024_48953_MOESM6_ESM.xlsx-Table_S3-4-Unnamed_167
Genes (34): ARAP3, ATP2A3, ATP5F1C, CDC42, CDK4, CEBPA, CLDN24, CTNNB1, CXCR1, EGFR, FGF7, GABRP, GNAI1, GPRC6A, H4C16, HRAS, IFNA13, ITPR1, LIMK2, MAD1L1, MAPK1, MAPK3, MDM2, MRC2, NDUFC1, NRAS, OR12D2, PDE3B, PF4, PIK3CA, TRAF2, UBB, VDAC3, ZNF320

Column: 41467_2024_48953_MOESM6_ESM.xlsx-Table_S3-4-Unnamed_168
Genes (34): AFDN, ARRB1, ATP2A2, BCL2L11, BRD7, CAMKK1, CEBPB, CHMP1B, CNGA3, CREB5, CSF3R, DNAJA3, FOXO1, HLA-DMA, IFNA14, IRAK4, IRF3, ITGAD, MAP2K2, MAPK3, MAPK9, MET, NDUFS8, NFKB1, PDE3A, PIK3CD, PRLR, PXN, RAB8A, RAC3, RASGRP1, VDAC2, WNT6, ZNF440

Column: 41467_2024_48953_MOESM6_ESM.xlsx-Table_S3-4-Unnamed_169
Genes (32): ATP2A1, CCL4L1, CCL7, CDH1, CDK2, CHMP1A, CHRNB4, CRK, EPO, FGF8, FLT1, HDAC7, HLA-DPA1, IKBKE, ITGA9, MAP2K2, MAPK8, NDUFS7, NFKB2, NOS1, NPR1, NRAS, OR8B4, PIK3CB, PTGS2, RAC1, SLC2A1, TNFRSF1A, VDAC1, WNT11, WNT3A, ZNF561

Column: 41467_2024_48953_MOESM6_ESM.xlsx-Table_S3-4-Unnamed_170
Genes (33): ADORA2B, AKT1S1, CCL4L2, CDKN1B, COMP, CSF3, CXCR4, EPHB1, ERBB4, ETS1, F2R, FGF9, GLP1R, GNAI2, HLA-DRA, IL12RB2, ITGAX, JAK1, MAPK1, MYH9, MYLK2, NAMPT, NPY1R, OR12D1, PGF, PIK3CG, RAB8B, SH3GL1, SLC25A6, SLC8A1, TAPBP, VDAC3, ZNF682

Column: 41467_2024_48953_MOESM6_ESM.xlsx-Table_S3-4-Unnamed_171
Genes (32): ABL2, BCL2, BID, CAMKK2, CCL5, CEBPE, CNGA4, CSF2, CXCR3, EFNA2, EIF4EBP1, ERBB2, ETS2, IFNA16, IFNB1, IKBKB, IL12RB1, ITGA8, JAK2, MAP2K1, MAPK1, MYLK3, NDUFS6, PIK3CA, PIK3R3, SLC25A5, SLC8A2, TNFRSF1B, TNN, TRPV1, WASHC1, ZNF560

Column: 41467_2024_48953_MOESM6_ESM.xlsx-Table_S3-4-Unnamed_172
Genes (29): ABL1, ADORA2A, CACNB2, CCL5, CCNB2, CSF1, CUL4B, DNAH1, ERBB3, FASLG, GCG, GNAI3, HDAC1, HRAS, IFNA13, IRF9, ITGA7, ITGB1, MAP2K1, MAPK1, MAPK3, MAPK9, MYLK4, NDUFS5, OR8B3, OXT, RAB4A, RELN, ZNF680

Column: 41467_2024_48953_MOESM6_ESM.xlsx-Table_S3-4-Unnamed_173
Genes (30): AGT, ANGPT4, CASP3, CCND3, CUL4A, CYCS, FGF18, FLT3, GNAO1, GRM1, HDAC8, IFNA14, IFNA17, IFNB1, IL6R, ITGA6, KRAS, MAPK3, MAPK8, MMP7, MPL, NDUFS4, NOS2, OR6C68, PIK3R2, RAC2, SH3GL3, SRC, TAF4, TAP2

Column: 41467_2024_48953_MOESM6_ESM.xlsx-Table_S3-4-Unnamed_174
Genes (30): CCL2, CCL4, CCND2, CDKN1A, EP300, FGF17, FLT1, FYN, GPR50, H2BC9, H4C15, HDAC1, HGF, IL1RAP, IRF7, LCP2, MAP2K2, MAP2K6, NFKBIA, NFYA, OR12D3, PLA2G2E, PLD2, PPP1R12C, SLC8A3, TAP1, TGFBR1, WASHC3, WNT1, ZNF516

Column: 41467_2024_48953_MOESM6_ESM.xlsx-Table_S3-4-Unnamed_175
Genes (28): CAMK2G, CCND1, CD247, EFNA1, F2R, GRIN1, H4C14, HDAC2, IFNA21, ITGB6, LAT, MAPK1, MAPK3, NDUFS3, NEO1, NFKB1, OR8B2, PIK3CB, PLD1, PLN, RAC3, RASA4B, SH3GL2, SOS2, TICAM1, TNF, TNFRSF1A, WNT2

Column: 41467_2024_48953_MOESM6_ESM.xlsx-Table_S3-4-Unnamed_176
Genes (30): AP2M1, BCAR1, BID, CAMK2G, CXCL14, DCTN2, DOCK1, GNA14, H2BC3, IFNA16, IFNB1, IKBKG, LAMA3, LDB1, MTNR1B, MYD88, NDUFS2, NFKBIE, NPY, PDE4C, PGF, PIK3CA, PLA2G2F, PPP1CA, PRKG2, PTK2B, TGFBR2, TNFRSF1A, TNR, WNT3

Column: 41467_2024_48953_MOESM6_ESM.xlsx-Table_S3-4-Unnamed_177
Genes (29): BCAR1, CACNB3, CCL3, CNGA2, CXCL16, DCTN4, EFNA2, EPHB3, GNA15, HLA-DMA, IKBKE, IL2, IRF3, LAMA2, MAP2K1, MAPK3, MTNR1A, NDUFS1, PIK3R3, PLA2G2C, PPP1CB, PRKG1, PSMD11, RAC1, SIX1, SPP1, TAPBP, WASHC4, WNT4

Column: 41467_2024_48953_MOESM6_ESM.xlsx-Table_S3-4-Unnamed_178
Genes (27): ARFGEF2, CACNB4, CNGA3, CREB3, CXCL17, DCTN1, EDNRA, EPHB2, FLT4, GNAO1, H2BC5, IAPP, IFNA13, IFNA17, ITGAM, JAK1, KSR2, MAPK1, NFKBIA, OR5AU1, PDPK1, PIK3R2, PSMD13, RAC1, SOS1, SOS2, ZNF439

Column: 41467_2024_48953_MOESM6_ESM.xlsx-Table_S3-4-Unnamed_179
Genes (30): ANGPT2, ARFGEF1, BAK1, BCL2, CCL2, EDNRB, EFNA4, FGF18, GRM5, HRAS, IFNA14, IL6, ITGB5, JAK2, KIF23, LTB4R2, LYL1, MT-CYB, NCK1, OR51V1, PDE4B, PIK3R3, PLAUR, PSMD12, RAP1GAP, RELT, SP1, SRSF3, TRAF1, VAC14

Column: 41467_2024_48953_MOESM6_ESM.xlsx-Table_S3-4-Unnamed_180
Genes (28): APLNR, BRK1, CDK1, CNGA4, FGF16, FGF17, GRM5, H2BC26, HDAC5, HHEX, HRAS, HSPA6, IL12RB2, IL6, LAMA5, MAP2K2, MAPK1, MTOR, NCK2, OR2V2, P2RY1, PIK3CB, PLA2G2D, POLR2A, PSMD14, SOS1, TRAF3, ZNF317

Column: 41467_2024_48953_MOESM6_ESM.xlsx-Table_S3-4-Unnamed_181
Genes (27): ATP6V0C, CAV3, CDK6, CYCS, DRD2, EFNA1, EFNA3, EPHB4, FCGR1A, H2BC17, HRAS, IKBKG, IL12RB1, ITGB4, KSR1, NDUFB9, OR2V1, PDE4A, PHKG2, PIK3CA, PIK3R2, POLR2B, TIAM1, TRADD, TRAF2, UTS2, ZNF559

Column: 41467_2024_48953_MOESM6_ESM.xlsx-Table_S3-4-Unnamed_182
Genes (26): ANGPT1, ATP6V0B, BID, CD247, CDC42, CHRNB1, DRD1, EIF4E1B, ESPL1, GNA11, HDAC6, IFNA13, KNG1, LAMA4, NDUFB8, NFKB1, OR8A1, PIK3CB, POLR2C, RAC2, RALGDS, SIN3A, SMURF2, SRSF4, TNFAIP3, TRAF6

Column: 41467_2024_48953_MOESM6_ESM.xlsx-Table_S3-4-Unnamed_183
Genes (26): BDNF, CCL1, CDK4, CHRM3, CREB1, DCN, DRD2, FGF19, H2BC15, IFNA14, IKBKE, ITGB3, MAGI2, NFKB2, NPR1, OR11A1, PHKG1, PIK3CA, PIK3R3, SCIN, SIN3A, SIX4, SMURF1, TRADD, WNT3A, ZNF679

Column: 41467_2024_48953_MOESM6_ESM.xlsx-Table_S3-4-Unnamed_184
Genes (25): AMH, BDKRB1, CAV2, CCL19, CDK2, CDK4, CHRNA2, CXCR4, EFNA4, FGFR1, IFNA16, ITPR2, JAK1, MAGI1, NDUFB7, PGF, PIK3R2, PLA2G2A, POLK, POLR2D, PTEN, RPS6KB2, SLC24A4, SRC, ZNF558

Column: 41467_2024_48953_MOESM6_ESM.xlsx-Table_S3-4-Unnamed_185
Genes (26): ARRB2, BAK1, BDKRB2, CASP8, CHRNA1, DRD5, FGF10, FGF16, HDAC3, HLA-DRA, HSPA8, IFNA17, IRF3, ITPR3, JAK2, JAK3, MAGI3, MAP2K1, NDUFB6, POLR2E, PTK2B, PTPN11, RPS6KB1, SRSF5, THBS1, TRAF5

Column: 41467_2024_48953_MOESM6_ESM.xlsx-Table_S3-4-Unnamed_186
Genes (26): AFDN, CASP9, CAV1, CD200R1L, CHRM4, CNGA1, COX4I2, EFNA3, GNAO1, HDAC4, IFNA17, IKBKG, INHBA, ITGB7, MAP3K11, MET, NGF, NOS1, OR52W1, PIK3CD, PIK3R3, POLR2F, SLC25A4, SMO, WASF1, ZNF316

Column: 41467_2024_48953_MOESM6_ESM.xlsx-Table_S3-4-Unnamed_187
Genes (24): CCL18, CGAS, CHRNA4, CYCS, GNB1, HDAC1, HSPA2, IRAK1, KRAS, LAMA1, NDUFB5, NOS2, OR1S2, PDE4D, PIK3R3, POLR2G, RASA1, TAB2, TIAM1, TNFRSF10D, TRAF3, TRAF4, WASF2, ZNF799

Column: 41467_2024_48953_MOESM6_ESM.xlsx-Table_S3-4-Unnamed_188
Genes (24): ARAP3, ATP2B4, CAMK2D, CAMK2G, CASP3, CCL17, CDC42, CHRM1, H2BC12, ISG15, MAP3K14, MDM4, NDUFB4, OR1S1, PIK3R2, POLR2H, RASA4, RHEB, SOS2, THBS3, TIAM1, TNFRSF10C, TRAF6, ZNF557

Column: 41467_2024_48953_MOESM6_ESM.xlsx-Table_S3-4-Unnamed_189
Genes (24): ARAP1, ARRB1, ATP2B3, BCAR1, BCL2L1, BLNK, CDC42, CHRM2, COL6A1, FSCN1, HDAC2, INHBC, ITGB1, ITPR1, JAK2, MET, NDUFB3, NFKB1, PIK3CB, POLR2I, TAB1, TBP, THBS2, ZNF436

Column: 41467_2024_48953_MOESM6_ESM.xlsx-Table_S3-4-Unnamed_190
Genes (22): ARAP2, ATP2B2, BIRC5, CASP8, CCL16, CHRNA3, CR2, CRK, FGFR4, GNB3, H2BC11, IL15RA, MYLK4, NDUFB2, NHERF1, OR13D1, PIK3CA, POLR2J, SOS1, SRC, SRSF6, TNFRSF10B

Column: 41467_2024_48953_MOESM6_ESM.xlsx-Table_S3-4-Unnamed_191
Genes (21): ATP2B1, BIRC7, CASP9, CHRNA6, CHUK, COL6A3, CREB3, CXCL8, DNM1, DNMT1, FGFR3, H2BC14, ITGB5, KRAS, NDUFB1, OR8H3, POLR2K, RASA2, THBS4, TNFRSF10A, ZFP28

Column: 41467_2024_48953_MOESM6_ESM.xlsx-Table_S3-4-Unnamed_192
Genes (22): ADRM1, CAMK2A, CCNA2, CHRNA5, CPT2, FGFR3, GIP, GNB2, GSK3B, H2BC13, IFT57, INHBB, IRAK1, ITGB2, LCK, MAP3K12, MAPK9, MYLK2, OR8H2, RASA3, SRSF7, TGFBR1

Column: 41467_2024_48953_MOESM6_ESM.xlsx-Table_S3-4-Unnamed_193
Genes (23): BIRC2, CAMK2B, CASP3, CCL3L1, CHRM5, COL6A2, DLG1, EPN1, FGFR2, HDAC1, INHBE, ITGB1, ITGB2, LTBR, MAPK8, MDM2, NF1, OR8H1, POLR2L, SRF, TIAM1, UQCRFS1, ZNF556

Column: 41467_2024_48953_MOESM6_ESM.xlsx-Table_S3-4-Unnamed_194
Genes (22): BCL2L2, CACNB1, CCL3L3, CHRNA7, CHUK, COX4I1, CREB1, DNM2, FGF19, HDAC2, IFNAR1, IFNW1, IL2RA, ITGB3, MAPK3, MYLK3, OR52M1, PIK3CD, SOS2, SRC, TSHR, ZNF677

Column: 41467_2024_48953_MOESM6_ESM.xlsx-Table_S3-4-Unnamed_195
Genes (22): ADCYAP1, BCL2L1, BIRC3, CCNA1, CHRNA9, FLT1, HDAC9, IFNAR1, IL2RB, ITGB1, ITGB8, LAT, MAP3K13, MTOR, NOTCH3, OR10V1, PIK3CD, PRKG2, TGFBR2, THBS1, TRADD, ZNF555

Column: 41467_2024_48953_MOESM6_ESM.xlsx-Table_S3-4-Unnamed_196
Genes (21): ANAPC4, COA7, CSF1R, CYSLTR2, DLG2, EPN2, FGFR1, FLT4, HDAC7, IFNA10, ITGAL, ITPR2, MAPK1, NOTCH4, OR4C13, PIK3CD, POMC, SOS1, SRC, SRSF8, WEE1

Column: 41467_2024_48953_MOESM6_ESM.xlsx-Table_S3-4-Unnamed_197
Genes (21): ANAPC5, CBL, CYSLTR1, DLG3, DNM3, GNB5, HDAC8, IFNAR2, ITGAV, ITGB3, ITGB6, ITPR3, MAPK9, MAX, NOTCH1, OR4C12, PDE10A, PRKG1, SHC3, WEE2, ZNF676

Column: 41467_2024_48953_MOESM6_ESM.xlsx-Table_S3-4-Unnamed_198
Genes (22): CACNA1A, COA6, EPN3, FGF10, FYN, HCN2, IL7R, ITGB5, MAPK3, MAPK8, MDM2, NOTCH2, OR6C6, PIK3R3, POLB, PRLH, RHEB, RPS6KB2, SHC4, THBS1, VDAC3, ZNF433

Column: 41467_2024_48953_MOESM6_ESM.xlsx-Table_S3-4-Unnamed_199
Genes (21): CACNA1C, CAMK2D, CGAS, COL6A1, COL6A5, CSF1R, IRS1, ITGB7, LTA, MAPK1, MAPK3, NCKAP1, NDUFA9, OR4C11, PIK3CD, RABEP1, RPS6KB1, S1PR2, SHC1, SIN3A, ZNF675

Column: 41467_2024_48953_MOESM6_ESM.xlsx-Table_S3-4-Unnamed_200
Genes (21): ADORA3, AMHR2, CACNA1B, CAMK2A, CRK, DAB2, GNB4, IRS2, ITGAM, ITGAV, ITGB4, MAPK1, NOTCH3, OR2AT4, PIK3R2, POLK, RASGRF1, SMARCC1, TADA3, VDAC2, ZNF554

Column: 41467_2024_48953_MOESM6_ESM.xlsx-Table_S3-4-Unnamed_201
Genes (20): ANAPC7, BAK1, CACNA1E, CALM2, CAMK2B, CAMK2G, CCL4L1, COL6A3, COL6A6, DNAJC6, INS, ITGB3, ITPR1, KRAS, NDUFA8, NOTCH4, S1PR1, SHC2, SRSF9, TRIM71

Column: 41467_2024_48953_MOESM6_ESM.xlsx-Table_S3-4-Unnamed_202
Genes (16): CACNA1D, CASP8, CCL4L2, COL6A2, FGFR4, ITGAL, KISS1R, KRAS, NOTCH1, OR6C4, PIK3CD, PLAU, RASGRF2, SMARCC2, VPS4A, ZNF432

Column: 41467_2024_48953_MOESM6_ESM.xlsx-Table_S3-4-Unnamed_203
Genes (17): ATP2A2, CALM3, CASP9, CNR1, CPT1B, CSH2, FGF1, IFNAR1, ITGAM, MAX, PIK3R3, S1PR4, SAMHD1, TCF7, VDAC1, VPS4B, ZNF311

Column: 41467_2024_48953_MOESM6_ESM.xlsx-Table_S3-4-Unnamed_204
Genes (17): ADORA1, AGAP3, AP1G1, CASP3, COL6A5, CPT1A, CSH1, FASLG, FGFR3, INS, MAPK3, NOTCH2, OR4C16, PIK3R2, PLN, SLC25A6, ZNF674

Column: 41467_2024_48953_MOESM6_ESM.xlsx-Table_S3-4-Unnamed_205
Genes (16): AGAP2, ANAPC1, CHUK, CREB5, EDNRA, FGF2, GNAS, IL5RA, ITGAL, KRIT1, MAPK9, NDUFA7, OR6C3, PLD2, S1PR3, ZNF431

Column: 41467_2024_48953_MOESM6_ESM.xlsx-Table_S3-4-Unnamed_206
Genes (18): CACNA1G, COL6A6, CUL2, FASLG, IFNA10, MAPK1, MAPK8, MAPK9, MTOR, MYLK4, NDUFA6, OR5A2, PIM1, PLD1, PLD2, S1PR5, SLC25A5, ZNF552

Column: 41467_2024_48953_MOESM6_ESM.xlsx-Table_S3-4-Unnamed_207
Genes (17): ABL1, ANAPC2, CSF2RA, CUL1, GHSR, GNA11, GNA12, IFNAR1, IFNAR2, MAPK8, NDUFA5, OR8G5, PLD1, RASGRP3, RPS6KB2, STK4, ZNF551

Column: 41467_2024_48953_MOESM6_ESM.xlsx-Table_S3-4-Unnamed_208
Genes (17): AGAP1, AP1G2, BMF, COXFA4, CREB5, CSF2RB, F2R, FGFR2, GNA13, GSTT2, MAPK3, OR5AK2, RALGDS, RASGRP2, RPS6KB1, VAC14, ZNF793

Column: 41467_2024_48953_MOESM6_ESM.xlsx-Table_S3-4-Unnamed_209
Genes (15): ADRA2C, CRK, FGF3, GRK2, GSTT1, IFNA10, IL18RAP, ITGB2, MAPK3, MDM2, NDUFA3, NTRK2, OR4C15, TNNI3, ZNF430

Column: 41467_2024_48953_MOESM6_ESM.xlsx-Table_S3-4-Unnamed_210
Genes (16): ADRA2B, CACNA1F, FGF1, GRK1, IFNAR2, IL7R, ITGAX, KRAS, MAPK1, NDUFA2, OR5A1, PLA2G12A, PTK2B, SRF, TNFRSF8, ZNF792

Column: 41467_2024_48953_MOESM6_ESM.xlsx-Table_S3-4-Unnamed_211
Genes (16): ADRA2A, CAMK2G, CSF1R, FASLG, GRK4, ITGB8, LEPR, MAPK1, MDM2, NDUFA1, NR4A1, OR6C2, PLA2G12B, PTEN, SRC, ZNF671

Column: 41467_2024_48953_MOESM6_ESM.xlsx-Table_S3-4-Unnamed_212
Genes (17): ARID1A, BAK1, CALM1, FGF2, GRK3, IGF1R, IRS1, ITGA5, ITGB3, MAPK1, NOTCH3, NTRK1, PIK3CD, RLN3, TNFRSF9, TSHB, ZNF550

Column: 41467_2024_48953_MOESM6_ESM.xlsx-Table_S3-4-Unnamed_213
Genes (15): ARID1B, ATP6V1A, CHUK, CSH2, DNMT3A, FGF3, FGF4, GRK6, IL36RN, ITGAL, ITGAV, NMUR2, OR6C1, PIK3CD, ZNF670

Column: 41467_2024_48953_MOESM6_ESM.xlsx-Table_S3-4-Unnamed_214
Genes (15): CACNA1I, DNMT3B, EIF4EBP1, FGF4, GNA11, ITGB7, MTOR, NGF, NOTCH4, OR8G1, PIP5KL1, POLB, RLN1, TNFRSF4, ZNF791

Column: 41467_2024_48953_MOESM6_ESM.xlsx-Table_S3-4-Unnamed_215
Genes (13): CPT1C, CSH1, FGF5, GNA12, GRK5, HMGA2, IL6R, MAPK9, NMUR1, NOTCH1, OR9I1, TIAM1, ZNF790

Column: 41467_2024_48953_MOESM6_ESM.xlsx-Table_S3-4-Unnamed_216
Genes (14): CALML6, CAPZB, CCL5, CDC42, FGF1, FGF6, IL13RA1, MAPK8, MMP9, RASGRP4, RLN2, SRSF1, UQCRHL, WNT2B

Column: 41467_2024_48953_MOESM6_ESM.xlsx-Table_S3-4-Unnamed_217
Genes (13): ATP6V1D, CACNA1H, CALML3, FASLG, FGF7, GNA13, GRIA2, GRK7, IFNA21, MAPK3, PLAAT3, RPS6KB2, SRSF2

Column: 41467_2024_48953_MOESM6_ESM.xlsx-Table_S3-4-Unnamed_218
Genes (13): CALML4, CDC42, FGF2, FGF6, FGF8, GRIA3, IL13RA2, MAPK1, MAPK3, NOTCH2, RPS6KB1, TNF, ZAP70

Column: 41467_2024_48953_MOESM6_ESM.xlsx-Table_S3-4-Unnamed_219
Genes (13): BUB3, CALCRL, CALML5, CCL4, FGF3, FGF7, FGF9, KRAS, PLA2G10, PPP1CC, PXN, SMAP1, XCL1

Column: 41467_2024_48953_MOESM6_ESM.xlsx-Table_S3-4-Unnamed_220
Genes (11): CALCB, EIF4EBP1, MET, NR4A1, PTK2B, RAB10, RASGRP1, SMARCD1, TNFRSF19, TPR, ZFP37

Column: 41467_2024_48953_MOESM6_ESM.xlsx-Table_S3-4-Unnamed_221
Genes (13): CCL3, CDK6, FGF8, GRIA1, IFNLR1, IGF1R, IL2RA, KDM3A, KRAS, OR52L1, PIM2, PSEN1, ZFP30

Column: 41467_2024_48953_MOESM6_ESM.xlsx-Table_S3-4-Unnamed_222
Genes (12): C5AR1, CCL2, FASLG, FGF4, FGF9, FLT1, IL2RB, OR6B3, PIM1, SMARCD2, TGFBR1, ZNF429

Column: 41467_2024_48953_MOESM6_ESM.xlsx-Table_S3-4-Unnamed_223
Genes (12): ABL1, CACNA1S, MAPK1, OR7D4, PIK3CA, PLA2G1B, PMCH, SMARCD3, TNFRSF1A, VPS45, VTN, ZNF549

Column: 41467_2024_48953_MOESM6_ESM.xlsx-Table_S3-4-Unnamed_224
Genes (12): BAK1, BMP7, CALCA, FGF5, FLT3, FOLR3, IBSP, IL13RA1, KDM3B, MAP2K6, OR6B2, ZNF669

Column: 41467_2024_48953_MOESM6_ESM.xlsx-Table_S3-4-Unnamed_225
Genes (12): CHAD, CSH2, FGF6, FLT4, IFNA21, ITGAV, MAP2K7, OR7D2, RPS6KA6, SMAP2, TGFBR2, ZNF548

Column: 41467_2024_48953_MOESM6_ESM.xlsx-Table_S3-4-Unnamed_226
Genes (11): ACVR2B, ANGPT4, ATP6V1F, CSH1, FGF7, FOLR2, HSP90AA1, OR2A25, PIK3CD, SLC25A29, ZNF547

Column: 41467_2024_48953_MOESM6_ESM.xlsx-Table_S3-4-Unnamed_227
Genes (11): ANGPT2, ATP6V1H, FOLR1, IL3, INS, MCHR1, OR6B1, RPS6KA1, STK11, TXNRD3, ZNF426

Column: 41467_2024_48953_MOESM6_ESM.xlsx-Table_S3-4-Unnamed_228
Genes (11): APAF1, CNR1, FGF8, GH1, GPR83, HSPA6, IFNA21, MAPK9, OR51I2, SPG21, ZNF546

Column: 41467_2024_48953_MOESM6_ESM.xlsx-Table_S3-4-Unnamed_229
Genes (12): ANGPT1, BCL2, FGF9, ITGA1, ITGA3, NTS, OR52K2, RPS6KA3, SRC, SYNGAP1, TNFRSF1B, ZNF667

Column: 41467_2024_48953_MOESM6_ESM.xlsx-Table_S3-4-Unnamed_230
Genes (12): ACVR2A, BDNF, ITGA5, MAPK8, MCHR2, OR51I1, RPS6KA2, SOS2, THEM4, TXNRD2, WIPF1, ZNF304

Column: 41467_2024_48953_MOESM6_ESM.xlsx-Table_S3-4-Unnamed_231
Genes (12): ABCC1, CALCR, HSPA8, IBSP, IL2, LAMB4, MAPK3, OR52K1, SLC25A20, TXNRD1, WIPF2, ZNF425

Column: 41467_2024_48953_MOESM6_ESM.xlsx-Table_S3-4-Unnamed_232
Genes (11): BMP6, CHAD, HSPA2, ITGA2, LAMB3, LEPR, MAP3K7, MAPK1, OR10T2, SOS1, WIPF3
